Gene lists read by software from the paper's tables and supplementary files (Rummagene). Names were converted to human gene symbols, whatever the organism studied; row order is not kept.

Genes (1931): TAF15 KIFC1 CNIH1 H1-2 HNRNPF NFKBIA HACD4 NCAPG2 MT-ND2 ELOC INO80E APOBEC3H CTSD CDK2 ETFB RAB29 CHAF1A APOL3 CCDC69 ANAPC16 ANP32B DPM2 ERI1 RNF19A IKZF3 AP2S1 NELFE GPR65 FLOT2 EFCAB11 TRIM22 ECH1 SNRPE ASPM TXNDC17 HLA-DQB1 IFNGR1 ZC2HC1A NDUFS8 IFI16 COPS9 SLC25A3 APOL6 MPDU1 TUBB4B ESCO2 TPGS2 SKA1 HELLS PMM1 DNAJC9 KIF5B JUND LAP3 MRE11 H1-4 YWHAH TNFSF13B UQCRC1 CFAP20 CHI3L2 MASTL PSMA6 PCLAF ACAA2 YARS1 PLP2 RPS4X UBA2 PIM2 RASGRP2 USP48 CNOT9 CCR6 CD27 NASP GOLT1B H3C8 ZBTB38 SQSTM1 RSRP1 RIGI GEN1 RPS13 UCP2 CHST7 CNP TIMM10 PTK2B CD69 NFATC2 CEBPD WDR76 BSG SLC20A1 HMGN2 PPP1R15A GBP4 RHEB AKAP13 TNIK CREM MCM5 KIF23 DIAPH1 CDK4 HLA-DRA PFDN2 ARPC5L UQCC2 S100A4 XAF1 FOS FANCI IGFL2 RNASEH2C LGMN SPC25 IPO5 PHPT1 BLOC1S1 H3C4 SLAMF7 DYNC2I2 LSP1 DCK CCDC66 SUMO2 GTF3C6 CTSA LMO4 CENPL ZWILCH SMCO4 RRM1 H2AC17 CENPF B4GALT3 TENT5C ARL3 CD74 MRPL27 H2AC20 SESN3 TARS3 ACTA2 HIKESHI ICAM2 RAB37 NDUFS3 MRPL52 CENPU SNRPB TBC1D10C RPL37 ODF2L TMEM258 SELENOT KNTC1 CCNF IMPDH2 ATG3 COMTD1 RPS16 USP15 RAC2 SAMD3 CDT1 GSTP1 MT1E NCAPH CD63 LY6E GATA3 UBE2B ATP2B1 THOP1 SRSF2 SLC7A6 MGST2 RFC3 HADHA TFG SLF1 RPL12 C21orf58 COMMD4 HLA-F UQCR11 NME1-NME2 H1-3 TBXAS1 HLA-A WSB1 PCMT1 H4C4 S100A6 KIF22 E2F2 AQP3 PSMA4 CCL5 APLP2 UBB PDCD5 RPS18 SCCPDH ARHGAP25 MRPS16 PBRM1 SPTSSA EIF2S2 PSMD12 TIFA RAB5IF SRRM1 CTSC EPC1 RASA3 ANXA5 IKZF4 TK1 ATP5ME IFITM1 BTN3A2 CRIP1 ACOT7 FURIN FCMR ACYP1 ISG15 IL2RG KNSTRN FOXP3 ANP32E DNAJC1 GLUL TALDO1 HTATIP2 TSHZ2 MRPL51 CKAP5 DNAJA1 ERH CD2 PSMB2 SCAND1 ACAT1 NDUFB6 UBAC1 EIF5 SHMT2 SAMD1 TROAP SRSF7 ZC3HAV1 CFL1 TMEM97 DDX60 MBNL1 DHRS4L2 SUPT3H PGAM1 HJURP GIMAP5 DUSP2 UBE2A SELPLG ZNFX1 ANXA2 RPL11 TMEM14A RPL10 SVIP MED25 GGH DTHD1 CLSTN3 CHCHD3 GLUD1 PRIM1 YIF1B FKBP8 RPS27L SMAP2 PIM3 ACTN4 GZMH CCT6A TAGAP DHX9 LMNB1 TPI1 ITGB1BP1 LAYN FANCG IFT25 ABLIM1 RORC UNG TPPP GDI2 DNAJC15 DENND2D ATP5F1D PRR11 EMP1 ARPC2 HELZ2 VOPP1 MTFP1 RTRAF IL12RB2 SEM1 CSGALNACT1 ZYX C1orf35 LYAR LRRC59 COX7A2 GINS3 NUP37 KLF10 BTLA RARA SFT2D1 MTCH2 SAT1 JMJD1C RBPJ RAP1B CXCR6 RPL38 CORO1A ATP1B1 HERPUD1 PHF19 RPL5 CLU NEK2 POLR2L MZT2B CDC25B NDC80 RERE CDKN1A NCAPD2 SNRNP35 H2BC15 OIP5 ADAM8 CDC20 SKA2 IL4I1 AURKB BAX CDK2AP2 RPL39 METTL9 RPS14 HLA-DQA1 SORL1 PLEC CHTF18 DLGAP5 C4orf46 H2BC9 RAC1 SUV39H2 SLC43A3 CAP1 RAB11A CMTM7 PTMA ATP5MK DUSP1 CENPM FKBP11 SFPQ HSPB1 CISH RFX2 ADSL TUBA1A HLTF ILK AGTRAP PSMD8 PPM1G TNFSF8 TSC22D3 HNRNPD TRAIP SYTL2 TRAM1 SPATS2L ZNRF1 RPS27A SRP14 ZFAND2A FCRL3 RPS26 CTSH CCNE2 PHACTR2 CD55 RPL3 H2AZ2 LNPK IFI44L MPHOSPH9 ATP5MC1 CARHSP1 SLC1A5 ATP5F1E POLH POLD2 XRCC6 ITGA4 BRCA1 NOP56 E2F8 WDFY2 CD3D PPP3CA HIGD1A OTULINL IFNG H2AZ1 HSH2D CDKN2D CDC6 AP1S1 APPL1 SLC38A2 NHP2 PNPT1 ARID5B MAGOHB DNPH1 UBC RBX1 EIF3E CISD2 LCP1 HSD17B10 MAT2B TMBIM1 PPIH SYTL3 ENSA CHD4 ARHGDIB POLE RANBP1 UBE2E3 SLC29A1 SIVA1 ANXA1 IPCEF1 BOLA3 CIT DUSP23 NR2C2AP GTSE1 CD44 TMEM107 STMN1 UBE2S GNAI3 CYB5A RAN SNX10 H2AC12 HMGA1 ASF1B CWC25 SASH3 COPS3 PAK2 PTPN13 COX6B1 EOMES CCNG2 HSBP1 CBX3 CHEK2 MRPS6 PDIA3 CYB5B IGFLR1 TYMP GPN3 EXOSC8 RPL9 SVIL PYCARD CCT8 POLA1 HAT1 NCR3 MACF1 EZR TNFRSF25 SNRNP25 ITM2C RNASEH2B PDS5B NBEAL1 VDAC3 MYO1G CD96 CCR4 HIRIP3 OSM CBX5 CBLL1 IPO9 PPIB CAT HCFC1R1 DBNL CKS1B RBMX CD151 BUD13 SUZ12 NUF2 MYL6B PCNA CDCA3 XRCC1 PYHIN1 EWSR1 NSD3 RCC1 SLC25A24 LYST SASS6 XPO1 VMA21 SLC9A9 AHCY ZC3H12D TUBA1B HNRNPK UBE2N ARPC5 RNF167 HCLS1 GAPDH GLO1 FANCL CLIC3 PA2G4 KIF2A LITAF SERBP1 FMC1-LUC7L2 HDAC1 FHL1 ADRB2 BLM TIGIT TMSB10 IVNS1ABP EEIG1 HSP90AB1 RASGRP1 NINJ1 SDF2L1 SELENOH RPS6 TTK CYSTM1 UBE2L3 AKNA GLIPR2 PPP5C RNASEH2A DCXR TMX1 ATP5PD RNPS1 FANCC TUBB2A ATP5PO COX5A ATAD2 GYPC TPX2 PDE3B PSMB1 FTH1 BUB3 FLNA ITGAE TNFRSF1B NUDT16 NCOR2 PLPP2 NMI HNRNPA2B1 ATP5MJ GZMM FAM133B GSPT1 NDUFAB1 NAA38 RPLP2 NABP2 RPS23 PPIL4 RPL36 ATL3 CD48 ANAPC11 POMP JAK3 SMC3 EIF4EBP1 H4C8 FKBP1A ACTR3 OAS3 ARPC1B CCDC14 MEA1 KHDRBS1 FANCA PRADC1 SNRPC SARAF AURKAIP1 UBE2L6 POLD1 LIN54 AHNAK KLF2 FOXM1 UCK2 NCF4 MAT2A ITGA5 MAPKAPK3 PCBP2 RHOG CD3G JAKMIP1 ABRACL RUSC1 DNMT1 NDUFA12 SLC35E3 RPA3 PRPS1 NAP1L1 MAGOH SNRPD3 FAM110A KPNB1 CEP295 TNFAIP3 FOSB TSPAN5 LIG1 TWF2 LGALS1 CALM1 TRPS1 APOBEC3D GADD45G SAE1 PRELID1 JAML TUBB RPS15A LDLR PABPC1 ROMO1 BIN1 PRPSAP1 CASP1 STAM HSPD1 TMEM167A LDHB PNRC1 PCSK7 CNN2 RPS25 RPS5 SF3B2 NFATC2IP CHMP5 POLR2D CNTRL DHX15 PSAP RHOA PDAP1 PSMC5 SPOCK2 CMPK2 E2F7 BLTP1 NDUFV2 SELL GADD45A YWHAZ RRM2 RPA2 SUPT16H RMI1 THOC3 NET1 TNIP3 E2F3 TUT4 HAUS4 RPL32 CEP152 PKMYT1 CENPW NDC1 H2BC11 PHLDA2 RBM17 ZEB2 PARK7 KIF20B NUDT1 TMEM140 TEDC2 DBF4 SQLE MARCKSL1 RPS21 CENPP CRIP2 SPAG5 PSMG2 YWHAE POC1A HMGXB4 METTL26 RPSA2 ACADM HDAC9 TADA3 PLSCR1 DDX3X STIL NEU1 INPP4B VDAC1 RAD51 SSU72 SKP2 SPN GZMA GPR183 KIF21A MYH9 ENOSF1 HLA-DRB1 THOC6 NELL2 EMP3 SH2D1A NCOA3 KIF11 ZWINT CCDC50 TMEM109 RPL10A CITED2 RSRC2 TECR GGCT POP7 DOCK2 NXT1 SLFN5 GNAI2 DEPDC1B TMUB1 HACD3 PLAAT4 IQSEC1 SIRPG BACH1 FIRRM STIP1 HNRNPLL RPS20 TMPO RACK1 TMOD3 GLRX EIF2AK2 ATAD5 OAS2 BANF1 MAL NDFIP1 SELENOF IL32 ATP5PF SRI WDR1 H2AC16 TMED10 ANAPC15 TNFRSF18 ARHGAP11A DPEP2 KIF15 ATP5MC3 CCDC167 TPT1 RTN4 BUB1 LASP1 ADAM19 NDFIP2 CMTM3 IFIT3 MCUB MAST4 PPDPF C12orf57 DERA ETFA RASAL3 HNRNPA0 ITGB2 TUBGCP3 CTSL BRCA2 CARD19 SAMD9L UGP2 CDCA7L ATP5F1A CEP78 JUN SMCHD1 MYBL1 NME2 GIMAP1 ATF4 CTPS1 CMC2 HMGB2 ETS1 LTB RORA TSPO PLK1 CCNDBP1 SKAP2 VPS13C ORC6 PARP1 TMEM43 SAMD9 GLRX3 THRAP3 SGO2 WDR54 EBP CTSB MBP RIN3 STOML2 DUT HIPK1 UBE2C EXO1 IL10RA PSMB9 PSMB8 TIMM8B ZNF267 TMEM123 BCL2L12 BUB1B CTLA4 ALOX5AP KATNAL1 S100A10 SKA3 RPL4 APOBEC3C PDCL ZBTB43 C12orf75 KEAP1 TCEAL4 CUL9 RPS10 SP110 PTBP3 ZFP36 GCHFR NFYB P2RY10 SGO1 CD164 PHLDA1 SPDL1 DHFR RPS12 NCAPH2 ITGB3BP MRPL41 PSAT1 R3HDM4 HSDL2 PSMB10 IFRD1 KIF14 PSMC2 TYMS H4C6 H3C10 POLQ PIM1 PIN1 RAB1B TBCB ACTL6A NUP107 ARMC1 CD200R1 MIS18BP1 CYCS CTSW B2M EIF4A1 CD99 MT2A PLIN2 TNFRSF4 TCF7 LAIR2 NIBAN1 PRF1 CLEC2B CYTH2 NUTF2 PARP14 CD40LG ATP5IF1 FLT3LG NHERF1 UQCRQ HMGN3 STING1 H3-3A EZH2 AGPAT4 NUB1 SELENOS CALU LMNA RNF138 YBX1 SSRP1 MATR3 TRA2B RPL21 SNRNP40 SRSF1 RFC4 VIM GPRIN3 PAFAH1B3 RPS9 AK2 DDX60L ACAT2 MZT1 COX6C PHB2 H2AC14 DNAJB1 NUDCD2 WNK1 LGALS9 FKBP4 PARP12 SYNE1 CYTH1 H2AX OXCT1 NPM1 PNP PDIA6 FXYD7 TOPBP1 ACP5 IFI35 RSRC1 PTPN1 ENO2 SVBP RPL35A RPL19 RRP7A RPL22 DDX46 XRCC5 MCL1 CAPG RBBP7 XCL1 SBDS CD52 POLA2 HACL2 CYSLTR1 PBK TMX4 USP10 COX6A1 GET3 PPIA PDCD1 PSIP1 SLC16A1 DENND4A NUP58 SEC61B VSIR TMSB4X TACC1 COPE CBLB YPEL2 DSN1 RBM8A CBFB STAT2 WDR5 BRD2 PSMC3IP RAB8A GPX1 POLR3K UQCRH USP14 COX17 MRPL11 TRIM25 PHF11 FYB1 SPCS3 POLR2I BCAT2 FAM111A ITK CDC25C MRPL14 REXO2 SH3BGRL3 PGK1 TRNAU1AP POLR2E HPGD TTC39C PERP PGD CDC42 KLHDC3 CPA5 KRAS SLIRP DDX21 CDK6 IFITM3 RFC2 RGCC NDUFA2 ARL6IP5 POLD3 SMC2 CHAF1B STAT1 CARD16 EPB41 CEP15 MAP1LC3B LRRFIP2 USP18 CENPN PRR13 ETV7 PRDX3 NINJ2 CCNL1 MTFR2 RNASEK NUCLEOLIN RPLP0 RFC5 H3C7 CCL20 CIAO2A CENPA SELENOK CORO1B HDGF SMC5 H1-5 F5 NAP1L4 ORC1 CMTM6 TRIR CD70 DYNLL1 RPS8 RAB11FIP1 DCLRE1B FGL2 FUNDC2 HAPLN3 CISD3 AKIP1 EEF1A1 IFI27L2 ATP5MF KIF2C DBI RPL18 TSPAN2 ARHGAP45 SUN1 PAICS PMVK CASP4 LNPEP MRPL23 SET PSMA3 RAD51AP1 BST2 ADRM1 FUS MRPL17 MDH1 ILF2 NOSIP H3C2 NDUFA6 RPL39L PARP10 ECT2 RBL2 EPS15 TMEM237 ARL6IP1 G3BP2 VBP1 VRK1 SOD1 C16orf54 ANKRD28 METTL8 ANKS1B GBP5 GGA2 IRF1 ITM2A TTN PIDD1 FH PSMD14 GNG5 EIF5B CD5 HLA-DMA PCNT PAK1 RPL26 COX7B RACGAP1 NAXE MAP3K4 RPL17 NECAP2 CSTB EXOSC3 PGRMC1 CHRAC1 SNRPD1 MCM2 BCAP29 PARPBP P4HB PPP4C S1PR1 AP3S1 IFI44 THEM4 IFIT5 ADAR PFKP HNRNPDL GIMAP7 IFIT2 CXCR3 NICOL1 CIP2A AUTS2 SMARCB1 GIMAP4 RPS27 HSPA9 LIME1 SRSF8 PFN1 ABI3 LAT CHAMP1 RASSF1 PELI1 MND1 PRDM1 NCAPG PPM1K TNFSF10 ELOB RABIF TOMM5 NR3C1 TKT GSTM1 RTKN2 BRIP1 SYNE2 NAA50 OAZ1 PLEK LDHA DDB2 BLVRA TAGLN2 RPL36A TRANK1 MSH6 CRTAP OASL RPSA RFWD3 RABAC1 HMMR INCENP TMEM106C RPL41 PAXX SPTAN1 PTGER2 PSMD1 CCT4 HAUS8 TOP2A ZFP36L2 EIF3J KPNA2 RPS3 C1orf162 CLDND1 LAX1 MCM4 PTTG1 PSMD2 MRPL57 MMS22L RAD21 MIS18A HPRT1 KIF20A RALY YWHAQ CREBRF NSG1 ZDHHC12 HSPA1A FANCD2 JAK1 CALR RPL8 UBR7 TPM3 SATB1 TMEM14B IL7R SMC4 JPT1 CENPE RPS28 CTNNAL1 FABP5 PARP2 HLA-DRB5 RBL1 SRRT IDS AKIRIN2 ARID4B GINS1 CBR3 AHSA1 UBE2I TXN IMPDH1 LAG3 IFITM2 MCM6 HSPH1 CEP57 RPL13A NONO SNRPA EIF4A3 SMC6 GPSM2 MYL6 MACROH2A1 CLSPN ATP5F1B RHOB POLE3 TMEM18 HTATSF1 EIF1 CSNK2B LSM5 MRPL37 LRRC42 NRM SLC4A10 EEIG2 ANTXR2 TACC3 PCBP1 SUMO3 LMF2 TMEM273 SUB1 ATP5MC2 MTHFD1 FAM111B PRELID3B NAPA KMT2E APOBEC3G NDUFS6 MAP3K20 RNF213 SHFL FAS H4C3 NOP53 YWHAB USP1 IKZF2 CDCA2 TXNIP TFDP1 MT-ATP6 COX20 DERL1 SP100 CPNE2 DNAJB6 BRK1 IL21R PSMB6 ARHGEF39 RPL13 RPA1 MGAT4A TC2N RPL23A IFI6 SREBF2 SLC25A39 NDUFB1 SMG1 RBBP4 PTBP1 CLTA NDUFB3 HADH MGME1 STAMBPL1 TCF19 TTF2 STK38 TOX TNF TRIP13 LRRFIP1 CCT2 GBP2 CCNB1 FAAH2 H3-3B COX8A DSCC1 DPP4 ARHGAP11B ZBP1 BIRC3 NUSAP1 ACTB HSP90AA1 PLK4 STOM NKG7 CDKN3 ATP5MG SF3B4 PPIF MRPS26 DYNLRB1 SH3BGRL BARD1 CD82 ALDOA BHLHE40 LYPLA1 EPSTI1 RAD51C RPLP1 WDHD1 CENPO NCOR1 FIGNL1 CALHM2 PDLIM1 RPL18A ZGRF1 PRMT1 GALK1 SMC1A CHST12 GLIPR1 TESC PDCD4 AHR GBP1 NDUFA1 UFM1 RFTN1 ENO1 LSM7 BTG3 RNASE6 MBNL2 CD7 SNRPA1 GINS2 SAAL1 DIAPH3 TRMT6 HDAC2 CKAP2 EEF1G SHMT1 COTL1 H3C3 GNLY CDCA8 BIRC5 SAMHD1 CCR5 RALGDS NUDT21 TIMP1 AP1M1 TUBA4A MCM10 REX1BD COXFA4 ANP32A PRDX2 SRSF3 MAD1L1 MXD3 PTPN7 ATP5PB GNA15 PTGIR CCND3 TRIM14 CLIC1 PHTF2 SYNC CHCHD1 PDE4D MLH1 MBD2 CD59 RPL37A RFC1 TCP1 SERF2 PSMC3 ILF3 KNL1 MKI67 IL10 YPEL5 FKBP5 MAGEH1 HNRNPU LEF1 OSTF1 ATP1B3 ICA1 S1PR4 LPCAT3 TOR3A HLA-DPA1 RAB27A DEK CAPZA2 PRKDC PLAAT3 ATP5F1C PRIM2 TIPIN PTGES3 PKM RTP4 NSD2 CALM2 NUP93 GYG1 EIF4H CD9 CDKN1B FEN1 SH3TC1 NABP1 S100A11 N4BP1 ID2 CCM2 GPAA1 DTYMK CA5B SLBP ZFP36L1 ANKRD12 EEF2 GMPS IFT22 TGIF1 PSMB3 TRAF1 FBXO5 ODF2 SHCBP1 UFD1 CYC1 TOX2 NTAN1 U2AF1 SLC25A11 MESD NDUFA3 OGDH F2R RPL7 NELFCD CEP85 NDUFB2 YEATS4 P2RY8 DOK2 MYADM CMC1 DUSP4 ANLN TPRKB SLC25A5 CST7 DNA2 NUCB2 HCST KDM2A HMOX2 RBBP8 CENPK TCERG1 OCIAD2 AP1S2 MSC MRPL13 ARL4A HNRNPR PPP1R2 MRPL16 RIPOR2 HLA-DMB RPL29 ANXA6 ADAT2 EMC9 CKS2 DHRS7 CDC14A FRG1 PML RPL34 TUBA1C CFLAR POLE2 VDAC2 GUSB LSM3 MAD2L1 GINS4 PARP9 CCNA2 H2BC18 RSAD2 ARPC3 MAD2L2 TAP1 BATF DPP3 RUVBL2 CYBA MYO7A CSE1L IFIT1 TLE5 NUMA1 ATP6V1G1 MSH2 ENTPD1 KLRB1 DCTPP1 IFIH1 IQGAP2 RPL27A CKAP2L SNRPF CSK BTG1 PBXIP1 ANXA11 MELK NDUFB7 GZMK ITGAL CDC7 TIPRL APMAP PPP1CA CENPQ PIK3R1 KIF4A ARL6IP6 BAZ1B BZW1 CCDC34 CDCA5 PSMB5 GPR68 PLAC8 ADTRP PIK3IP1 TBC1D4 ZNF207 HAUS1 CXCL13 HS3ST3B1 DYNLT3 TEX30 DDIT4 RPS2 GPI CCR2 NAAA TUBG1 GPR25 SRGN IFI27L1 KLF6 RAD18 ITM2B BLTP3B ISG20 THEMIS FAM107B TPR RPL14 CPAP SHISA5 CCT5 PRPF40A RAD23A MAP3K1 FDPS PRKCH USP39 SF3B6 PCSK1N SNRPG MX1 CRY1 VPS29 PYURF ATP2B4 CCP110 LRR1 LBH CDC45 KATNBL1 PRDX4 ID3 ACD SLC1A4 SDF4 CD247 IL2RB PSMA7 HP1BP3 SEC11A RGS1 MCM7 HSPA8 PSMC4 TMEM35B NCAPD3 CD4 LAMP3 RBCK1 SFXN1 PLSCR3 CALM3 HLA-B PSME2 SUCLG1 PTPRCAP SLC75A1 SAC3D1 CCL4 GMNN ERN1 HLA-DPB1 HSPA14 AURKA HMGB3 PDLIM7 IDH2 MIF RUNX3 SRP9 NUDT5 MYL12A CXCR4 TPM4 DTL HERC6 TREX1 H2AC21 HNRNPH3 PSMG1 DCTN3 CCR7 PASK EEF1B2 CKLF ITGB1 LRP10 DDX39A FN3KRP SKAP1 EXOSC9 CCNB2 NMB NUCKS1 CD226 AMD1 SLA2 RPS3A SELENOW LSM2 SPC24 CDK1 PRPF19 SF3A2 CHCHD2 IQGAP1 RPS29 POLR2K NUP210 ADD3 SNX5 PNRC2 MCM3 MAPRE1 LGALS3BP TAF1D H2AC11 SLC16A3 PGM2L1 MYBL2 NCDN MYC NUDT15 LSM4 CAPZB ZNF706 DTX3L PHB1 PRC1 ARHGDIA KIF18B PARP8 ABTB1 CDCA7 THADA GSTO1 HNRNPA3 SYT11 FANK1 NPDC1 RTN3 ABI1 CACYBP GZMB EEPD1 SMS NAMPT PRPS2 CHEK1 DEPDC1 CHORDC1 GOLGB1 HSPE1 PTPN4 CDKN2C CFAP298 CD81 DECR1 IRF7 RESF1 GMPPB SEC13 MX2 ACTG1 RBM3 LPXN HNRNPAB APOBEC3B CENPH CLN6 LBR RPL22L1 H2AC4 LIMA1 PRKAR1A KIAA0319L HOPX OAS1 TMEM160 HMGB1 FAM13A DRAP1 CDCA4 POLR2H RPN1 SYNCRIP GPX4 RPS17 PPP1CB PTMS FIBP HINT2 RHBDD2 HLA-DQA2 NDUFB11 TRIM21 WDR62 SNU13 TPP1 GNG2 KIF18A CDKN2A ARL4C HSPA1B RPL30 CASP8 LGALS3 LDLRAP1 UBE2T NEIL3 MPC2 BEX3 GNB2 NUDC HERC5 H2AC13 MTHFD2 AHI1 MPHOSPH6 HNRNPM TMEM14C HMGN1 CD320 PRNP FKBP3 RAD54L TIMELESS EMB CEP55 CD84 KLRG1 DDX11 FTL SLAMF6
Column: Table_1.xlsx-FindAllMarkers_SF-Teff-Unnamed_6
Caption: Click here for additional data file

Genes (1770): HLA-E RPL9 HAT1 NOP56 RPL29 TUBB RPL39 EIF4A1 ATAD2 OAS3 FDXR CLSTN3 H3-3A UBE2I HMMR CKS1B H2BC9 CD48 EBP SDF2L1 OIP5 MTSS1 PRIM2 IL7R C12orf75 EIF2AK2 RPL3 PTP4A1 ZC3H12D TK1 IFIH1 HNRNPA3 SERBP1 APOL6 EXOSC8 SPTBN1 GADD45B DTYMK KIF20B CKS2 CAST TMEM107 CAPG HMOX1 SOD2 GLCCI1 AEN DNAJC1 PRDM1 PYCARD IFI35 DNMT1 CRIP1 GPR65 BATF CTSB XRCC5 S1PR1 FKBP1A DNAJA1 BCLAF1 NUDT1 GPR108 DEPDC1 RCAN2 TEX264 IFT25 CCND2 APOBEC3G TIMM10 PSTPIP1 RASGRP2 RAB27A IGFLR1 RAD51C NUDT14 RPA2 RPLP2 NUSAP1 IL2RA TUBA1C ABRACL UPP1 DNPH1 GCHFR ICAM2 E2F8 MCM2 OASL CIT SLC7A5 AHNAK SRGN TNFRSF9 DDIT4 H4C3 MDH1 NTRK2 ATP5F1B CDC42SE2 FCMR RUVBL2 MPDU1 TRAF1 LSM2 RPS16 ZWILCH ECT2 RFC4 RANBP1 TSEN54 ATP5MK NCAPG RBM8A TIMP1 GBP5 EEF1B2 RSRC2 LAX1 ILK MLH1 JUN OXCT1 SNX10 DDX60 CLSPN SYTL2 KNTC1 SNRPB CTSW PIMREG CDKN2A SELL H2AC17 S1PR4 KRAS HMOX2 TRPC4AP DECR1 COXFA4 G3BP2 FN3KRP KIF4A HNRNPF NUMA1 PASK PHLDA1 HACD3 TACC3 SVIP ILF2 CTSL BUB1 CCR2 COPS3 S100A11 ARL6IP1 TMEM43 SASH3 RPS12 MDM2 CHST12 OAS1 AQP3 CBX1 BRCA1 CD96 ANAPC16 PARK7 KPNA2 ZBTB32 ETS1 DPYD SELPLG UTRN FOXP3 XPC HLA-DMB RPS3A RALA RACK1 UBASH3B TPP1 CENPL ATP8B4 SDC4 TRIP13 MAD2L2 PTPN7 ELOVL1 CENPK PTPRCAP CITED2 GIMAP4 DERA ASF1B TRIM38 IFRD1 DUSP2 ANLN CENPQ UQCRQ RORA COX5A TRIM25 DDX60L GDE1 PLEKHO1 PHF11 ARL4A CYSLTR1 BTLA HSH2D HERC6 SPOCK2 BARD1 MACF1 NFKB2 NAA38 HSPA1A AHI1 RBPJ ENO1 CD44 OPTN CASS4 RAD21 FUS RTF2 GNAI2 FLNA CEP152 PSMD7 SIPA1L1 SPAG5 SUZ12 TPR NACA NUDT21 NDUFB11 CD164 IRAG2 GNG5 CTLA4 EIF3J GADD45G MEA1 TMSB10 PLAAT4 CPNE7 SET EOLA2 HNRNPA1 LAPTM4A MAMDC2 PCMT1 E2F2 H3-3B CALR SNRPD2 EBI3 NDUFA6 SMCO4 CD69 PPP5C MYL6 RPL17 RFC2 AKTIP HTATSF1 KDM5B SURF4 MPC2 RPS14 MT-ND2 ACOT7 MTFP1 ELOB RAB11FIP1 UBE2K HSPD1 RAP1B ZDHHC12 ADAR SLC43A3 NUP58 CCT8 TMX1 NUCB2 MX1 ATP2B1 RPA1 CD68 ELF1 BIN2 PHLDA3 RGS16 ICA1 DDIT3 CCR7 NT5C3A MOSPD3 MYC BAX DENND4A GPAA1 RBM3 IL10 MBNL1 PNPT1 TMBIM6 DRAP1 ATP2B4 PMVK H4C4 F2R SHFL SLBP P4HA2 SLC1A4 TALDO1 GMNN NDFIP2 SMS SKA2 ITK HLA-DQA2 MTHFD1 PSMB6 TC2N ATF4 CEP55 CD74 DDX3X RPL30 KDM2A FKBP11 GGH SORL1 CXCR3 VDAC3 EVL FOSB CCSER2 RPL23A H4C2 CTPS1 CALM3 IL2RG RPL35A CD6 CD28 DUT INCENP HMGN2 CTSC SFPQ SLFN5 PRDX4 ACAT1 SKA3 BUB1B LDLRAD4 IFI44L GPSM3 RPS19 SIVA1 PSIP1 FKBP5 CCNE2 MRPL52 HNRNPU EIF1AX H1-2 FOXM1 KIF2C PDCD1 P4HB GZMA CEP295 RPLP0 LRRC59 TCEA1 MT2A CORO1B CXCR6 KLF2 UNG ATP5MC3 ZMAT3 BBC3 DCTN3 PPM1K PPA1 ZFP36 CAMK1 MZT1 SMC2 GZMB NFAT5 TGFBR2 MRPL13 MND1 JUNB DDX39A NOP53 MYD88 NFKBID CD55 PAICS HPRT1 AKAP13 LDLR SH3BGRL3 KMT2E RPL32 CHCHD2 MSN ATP5PF APOBEC3H MZB1 GEM ARHGAP11A GUSB TFRC MICOS10 NCAPD2 HTATIP2 CSE1L MZT2B INSIG1 NMI MCM5 EWSR1 RTN3 CLEC2B TPT1 PNRC1 EIF4B CLEC2D SMC1A GPX1 IFIT1 TRIM21 CAVIN3 SSR4 SNRPE TIPIN PHF19 TPPP LEF1 DUSP10 PFKP MSH2 MRPL17 EXOSC9 ATP5MC1 FKBP2 RNASEH2A MCM6 SKA1 MYL12A NME1 SLC38A2 LTB IGFL2 LST1 CISH UQCR11 TRAF3IP3 SLC75A1 XBP1 SLC20A1 CYSTM1 RASA3 KIF20A PSMC3 TRAT1 SNRPA1 DHX15 RIGI NR1D1 HM13 NR4A1 IMMT VDR CLDND1 SRSF2 NFIA EVI2B ANXA4 RBM17 CD2 SELENOH WDR76 RIPOR2 FBXO5 GNLY PRDX3 CHEK1 CCDC90B PCNA CDC45 RNASEH2C CNP LMAN1 STAT1 PPP1CA EPSTI1 TAF1D UQCRC1 MGAT4A ARID5B COX7B ARID5A TACC1 COX6A1 RPS5 ASPM WARS1 ACTG1 NDUFB6 CPAP DUSP4 GPI MKI67 PDIA6 ZBED2 MBOAT7 PLEC CLNS1A LIMS1 EML4 PGM2L1 PSMA7 HSP90AB1 SLC3A2 ZNG1B BOLA3 FEN1 SNX5 ACTR3 LGALS9 POLD1 GPRIN3 TRANK1 SERINC1 DUSP6 PABPC1 CCDC50 CD4 RPL18A TNFRSF8 DDX6 UBE2B RPL27A H2AC8 HNRNPAB EIF4A2 EEF1G TSPAN13 FKBP3 H2AC20 UQCC2 AKIP1 LRRFIP1 RPL28 H1-4 PRELID1 BIRC3 TRIM14 NAPG ZFAND2A RBBP4 GADD45A MYL12B TRMT6 GTSE1 SAT1 FAS PARPBP CDK4 STAT2 NKG7 H4C8 MCM3 GAPDH GCNT1 SRSF7 SUCLG1 HPF1 CTNNAL1 CD52 TROAP ASH1L ISG15 FANCG RBX1 NSD2 SUMO3 SMCHD1 NDUFA2 BUB3 BSG HLA-DQB1 STK38 TNF ITGA4 RPL22 CDC25B ANP32A EIF4A3 TMED10 APOBEC3B PRKAR1B RHOC RPS18 BTN3A2 TPI1 PLIN2 NEU1 HSPE1 PSME2 RBBP7 UGP2 TTF2 GBP2 NDUFV2 AURKB PTPN1 SUN2 MRPS26 FDPS GLRX CRY1 GINS2 RPL39L RRM2 RALGDS SRI RBBP8 VPS13C RPLP1 RPL37 CBR3 MCM7 ACTL6A GUK1 PHB1 SHMT1 CLK1 ORAI2 ERN1 H1-3 CD200R1 SLC16A1 POLE2 FTH1 CCDC85B ZC2HC1A ALOX5AP NOP58 PSMD8 SOD1 VIM CKAP5 PLK1 NTRK1 TMSB4X PMAIP1 ACTB UBB LYRM4 EIF2S1 CYTH1 MYO7A CCDC88A LY6E LAIR2 H2AZ2 SH2D1A CXCR4 SGO2 LDLRAP1 FBL CORO1A CD82 CHAF1B MAGOHB LRR1 ESCO2 C1orf162 IL1R2 CYP4F22 HNRNPLL DLGAP5 PAM ITM2B DHRS7 ACP5 HERC5 SELENOF ZWINT RAB1B DYNLRB1 IL16 MAL SPC24 PARP10 HNRNPR ATP5PO RPS7 MANF H3C8 NCAPH2 RAD23A KNL1 OSM ANXA1 ROMO1 SRSF10 IFIT5 HAPLN3 ZNF292 CD3D ITM2A PNP POC1A NCAPD3 GPR171 FUT7 CENPU SF3B4 NINJ1 CTSH CCNB2 PDCD4 BLOC1S1 PSMA4 HELLS FXYD5 RHEB MAT2B ZNFX1 RPS15 CD226 RNPS1 NINJ2 ATP1B3 TOPBP1 IFI6 SHMT2 RNASET2 DHFR KIF23 HSDL2 CD40LG CREBRF SIRPG MAT2A LASP1 BACC1 CCR8 SLC25A5 LMNB1 GINS1 STOML2 DNAJB6 WDHD1 GPX4 POMP AGPAT4 EIF5A IL2RB PLAAT3 PLGRKT FH GPR155 UBE2L6 RHOB COTL1 STAT4 SNRPD3 H3C3 TMEM123 NAMPT IRF1 ANKRD10 CDC14A MGST3 PSMB2 HDAC7 PSMB1 TRNAU1AP ARPC2 HSPB1 FABP5 MT-CO2 H2AC16 PPIA NRM SHCBP1 ANP32E BTG1 POLA2 KRT10 AKR1A1 SEM1 RPL37A LAYN CREM CENPW RFC5 EIF4EBP1 FTL GPR183 TTC39C TOMM5 PLSCR1 ADGRG1 TCN1 DNA2 GGCT RPS25 CDCA5 TRA2B CENPM BRD2 ANAPC15 NUB1 INPP4B RNASEK HSPA5 CYB5R3 KIF14 ETV7 CENPH ATP5MC2 GIMAP7 PHC3 LITAF RNF167 PSMD14 NMRK1 RFC3 OAS2 TUBA1A OXNAD1 PTPN13 KNSTRN TSPAN2 BRCA2 TMED2 XAF1 STMN1 CENPP RBL1 NME2 XRN1 SUB1 CRTAP RPL4 BHLHE40 DDB2 SUV39H1 CENPN GOLGA7 HP1BP3 GIMAP6 HOPX NDUFB1 ANXA5 DCTPP1 ACYP1 CENPE PRR11 FOXP1 PKMYT1 MTFR2 CARD16 ANXA6 UQCRB PPP1R15A PDCD5 ACADVL TXNIP GLO1 HLA-DPB1 SYNCRIP RPL24 UCP2 PRC1 PCGF5 TLE5 POU2F2 RAC2 GNG2 YPEL5 CDC6 SLC29A1 RPL36A RAD54L AHR CD70 GLUD1 ACD POLD3 FHL1 RPS9 RALY ANXA2 IL32 PHF1 SGO1 NHP2 SGK1 OAZ1 TNFRSF12A IZUMO4 GZMK SRSF1 HSPA1B CHAF1A BACH1 CIP2A RPS28 TPM3 HLA-DMA CCT6A LDHB PMCH LAMP3 P2RY10 ISCU CCND3 ZBTB43 XRCC6 PTP4A3 GLIPR1 JAML COMMD4 TSPYL2 ERH PTPN6 SERF2 PTMS HMGB2 PCSK1N CHMP5 HLA-DQA1 CRIP2 DTX3L NELL2 SQSTM1 CYTIP H2AX SCAND1 GPN3 LTA DYNC1I2 RPL18 IL1RN TRIM22 RAN HOXB2 MRPS6 ADI1 S100A6 TMPRSS6 AGPAT2 TCF19 PFN1 YWHAQ CKAP2 DCXR TMEM140 SIT1 NAA50 PBXIP1 MASTL PRPF19 IKZF2 KIFC1 HIGD1A HSPA14 COX7A2 CD99 RNH1 R3HDM4 AGTRAP MEAF6 PTGES3 DPP4 VBP1 ANAPC11 TIMELESS SASS6 ARL3 CDK2AP2 CHORDC1 TMED9 SPCS1 IFNG MIS18A RPL36 SPDL1 HSD17B10 PI16 EPB41 NUDCD2 H1-5 RSAD2 PIM2 RPS21 CDCA7 MYDGF H3C2 IFIT2 PSAP POLH HAVCR2 DYNC2I2 CAT STING1 NOTCH2 PARP12 TMA7 HSP90AA1 TESPA1 C16orf54 ZYX PGK1 DTL XPO1 ATAD5 H3C4 LIG1 PRIM1 LSP1 POLR2L RPL7 WSB1 RASAL3 IFITM1 CIB1 LDHA LGALS1 NBEAL1 FGL2 EXO1 ARHGEF3 TNFRSF4 ARPC5 ANKRD12 CCR4 PSMA6 TPX2 ATP5IF1 CYCS PTTG1 HSPA9 SARAF TMEM109 LSM5 SLC35E3 SNRPA UFD1 CNPPD1 AKIRIN2 KIF5B LEPROTL1 HJURP BCAP31 GLRX3 RTKN2 HNRNPC EEF1A1 TMEM14C NUDT16 PRDX2 LNPEP MRPL51 RGCC SCCPDH NUCLEOLIN CEP83 ISG20 ATP5MG RBMS1 SERPINB9 FAM111B SLC27A2 CD63 CST7 NDUFS6 ETFB FAIM2 STOM ITGB2 SNX6 DNAJC9 GLIPR2 RPL7A PKM NCAPG2 VRK1 ALDOA RPL22L1 CDK2 HCST CDCA2 GLUL CCNA2 FAM177A1 GBP1 PTBP3 SNRNP40 ANP32B LMO4 H3C10 MBNL2 ZC3HAV1 TMPO FUNDC2 YARS1 RNASEH2B ZBP1 ITPR1 NEIL3 HMGXB4 SPCS3 CCDC18 ICOS EDF1 AHCY STK17B CD247 CD7 RPL19 BANF1 ITGB7 RPS6 ANKRD28 RAD51 ADRB2 H2AC6 FYB1 HLA-F CYTH2 STAT3 TPGS2 PPARG WIPF1 CAMK4 H2BC11 CLU IDH2 DNAJB1 KIAA0040 WDR83OS RPA3 SAE1 RPL6 LMNA NUDT5 IFI44 VPS29 DUSP16 NABP2 TNFSF8 KCNN4 MSH6 NCR3 CDKN1A STK17A MYH9 ZCRB1 SLC16A3 ANXA2R THEMIS IRF7 MACROH2A1 FOS DDX11 CENPA BCL2L12 PAXX LSM4 ADD3 DHX58 JUND PARP14 FBXO34 CTSS CKAP2L ACTA2 CBLB TAGLN2 CAPZA2 CDCA4 COMMD8 GIMAP1 RPL10 GBP4 BIRC5 RSRP1 ARG2 PHLDA2 TLN1 SLC39A8 CFAP20 KLRG1 SNRPG PIM1 LIMA1 RPS3 NEDD9 MTHFD2 TYMS CIAO2A CA5B TAP1 GINS4 PSMG1 ATP5MF RPL11 PGAM1 STARD7 UBE2C PSMB5 RTRAF KIF18A TNFAIP3 ID2 RBCK1 IGFBP4 RPS6KA1 CDK6 YWHAE TMEM134 TBXAS1 NDUFB3 MICAL2 EIF3E RBM39 POLD2 ADAM19 SAMSN1 APLP2 DEK RESF1 KLRB1 P2RY8 RPS13 CACYBP BEX3 SLIRP PSMB3 AURKA MAD1L1 CMC2 PDE4D LIME1 UBC SH2D2A TIGIT ODF2L UCP3 ITGAL HMGA1 RPS29 STIP1 NHERF1 FCRL3 SPATS2L NDC80 SNRNP25 GK CCDC167 MAST4 IFITM2 CBX5 DNAJC15 FMC1-LUC7L2 MAPKAPK3 P4HA1 NME1-NME2 PLP2 SH3YL1 POLR2K AHSA1 IL12RB2 SERPINE2 CWC25 NPM1 PA2G4 EIF1 PAG1 CEP78 MCM4 PPM1M C4orf46 F5 CLIC1 TAF15 FANCD2 TM2D3 CREB3L2 RPL10A SP110 IL21R CTSA PDLIM7 CRADD RPS11 IL4I1 TMEM106C EZH2 SEC61G TUBG1 MAGOH ITGB1 TREX1 ASCC3 HNRNPD H3C7 MT1E GNA15 CFL1 ZFAND5 POLR2E YBX1 BST2 H2AC4 MYADM GZMM LGMN TTK ADRM1 RTP4 H2AC13 CMTM7 RPL21 AP2S1 CCL5 S100A4 TRIAP1 AKR1B1 HNRNPA2B1 BLVRA DBI PGD ANTXR2 MAF RPS23 SLAMF1 PDLIM1 USP18 LRRFIP2 SEC61B CD151 ARL6IP6 RACGAP1 KPNB1 FARSB APOBEC3C FUOM PSMA3 H2AC12 CENPF TUBA1B RPS4Y1 ENTPD1 SSRP1 SAMD9 CSF2 ETHE1 HMGB1 DUSP1 UBE2T GOLT1B CIRBP CD58 ATOX1 CARHSP1 JPT1 ACTG2 TRAM1 TSPO ZFP36L1 NFATC2 GMPS FANCL SUPT16H IFITM3 RPL13 BAZ1B RPL14 LCP1 BCL2L1 MID1IP1 MX2 HAUS4 TCP1 NDUFAB1 RRP7A CIAO1 UBE2A RPS15A POLQ THOC3 RPL13A TSC22D3 MT-CYB IDS ORC6 EMB IKZF4 CCR5 PPIH CAMKV ID3 MYBL2 NUDC HPGD H2AC21 PHPT1 ZEB2 PLK4 SP100 TANK PEA15 USP1 S100A10 NUCKS1 KIF15 CCR6 CISD2 PSMB9 POLR2H TGFB1 ATP5F1A DYNLL1 HLA-DPA1 TNFSF10 RORC IQGAP1 CAP1 CDCA7L TTN MRPL11 ORC1 PELI1 HINT2 PARP9 CTNNB1 SUPT3H PSMD1 WDR54 DCK VMA21 CCT2 SNX9 TNFRSF18 CDKN2D TUBB4B IFI16 RHOA RPS27L KIF11 MT1X COX8A POP7 PCLAF LAG3 RPL26L1 VDAC1 RHBDD2 MIS18BP1 FASLG TOP2A RPS8 WDR1 SPC25 CYBA PSMC2 H2BC14 EIF2S2 RPS2 KLF3 MRPL37 GOLIM4 TNFRSF1B PRKDC GIMAP5 HLA-DRB5 EEF2 PSMB8 CCNG1 RPL38 CD27 CDC37 PRDX1 NMB LBR PSMA5 IVNS1ABP SNRPF ILF3 CDCA3 C21orf58 SAMD9L TNFAIP8 RPSA2 CCT3 DENND2D SMC4 PRF1 ATP1B1 PAFAH1B3 CCNB1 IL10RA PML H2AC14 IMPDH2 ARRB2 DYNLT1 SMC3 CXCL13 IKZF3 MAD2L1 GSTO1 REXO2 ARHGAP18 TYMP TXN ITGAE TPRKB NDUFB2 HBP1 SLC9A9 RRM1 COX20 MXD3 M6PR EBNA1BP2 CTNNA1 TRIR DAD1 SAMHD1 HMGN1 ZFP36L2 TMED5 PTBP1 ELOC EMP1 GSTP1 ARPC1B NFATC3 ZEB1 COX6C USP15 PIM3 TMBIM1 CCNF ENO2 RPL26 SPCS2 EIF5B CCR1 HIF1A SNRPC EMP3 CALM2 H2AZ1 MYL6B KLF6 NR3C1 RAD51AP1 CKLF TNIP3 LAP3 TFDP1 DEPDC1B SRSF3 DSTN HSPA8 PPIB HIRIP3 SNRPD1 SYNE2 KIF21A RELB FAM111A HNRNPM OSTF1 POLR3K CBX3 NONO FLT3LG NPTN C12orf57 NUP107 FANCI LAPTM5 MIF MICB HELZ2 STIL KDM6B CEP57 TPM4 ACAP1 VCP PAIP2 NUP37 YEATS4 IFIT3 PRDX5 LYST ITM2C TUBA4A CDC20 MCM10 PDIA4 DNAJA2 EXOSC3 EIF5 MTCH2 SLC25A3 DSCC1 PRPS2 CD9 RPL41 TUBB2A NCAPH ZNF101 ADSL ZNF267 EFHD2 NUF2 SLA HSBP1 NAP1L1 ERI1 AMD1 DOK2 DIAPH3 IFI27L1 SATB1 RPL5 CD37 FIGNL1 POLE3 CCT7 ARID4B EEF1D SRRT SPTSSA MESD CCL4 TMEM200A YIPF6 RPL8 CDK1 SHISA5 RBMX NFKBIA DSN1 SUSD3 HDAC2 TGIF1 UQCRH PBK GZMH ATP5F1D CSF1 ADTRP PTMA MAGEH1 CCT5 MED25 NUTF2 CCDC34 ITGB1BP1 SRP9 CMTM6 ATP5F1C PSMC3IP PRR5L CDKN3 PARP1 FURIN CHIC2 MRPL23 EZR MAP1LC3A FBLN7 TMEM167A RNF213 HSP90B1 BTG3 HDAC1 MRPL27 MED10 VOPP1 HINT1 ITGB3BP RPL12 SDF4 ERCC1 NASP HNRNPUL1 KIF22 UBE2L3 TEX30 RPS27 HAUS8 RGS1 ACAT2 USP14 SLCO4A1 RFX2 ARHGDIA DPM2 H2AC11 RPL27 MAPK1IP1L CDCA8 RPS4X CISD3 MRPL18 HSPH1 U2AF1 SYNGR2 CANX CNN2 TXNDC17 ATP5F1E SMG1 BZW1 HAUS1 CYB561 HLA-DRA HLA-A UBE2S PDIA3 POLA1 CMPK2 MELK IFI27L2 TAGAP RPL34 COX17 DDX17 TRPS1 HLA-DRB1 BBLN RPS27A NAPA PRR13 HADH FAAH2 LSM3 HMGB3 TBC1D4 UBXN11 FAU MVP CTSD
Column: Table_1.xlsx-FindAllMarkers_SF-Treg-Unnamed_6
Caption: Click here for additional data file

Paper: PMC9849554
